Source: Rummagene, which extracts columns of genes from supplementary tables. Genes are given as human symbols even where the study used another organism, and not in the table's order.

Genes (47): ARID2, BCL2, APC, AR, BCR, AKT2, ADGRB3, BAD, AMER1, ATIC, AURKB, ADH1B, ARID5B, AIP, ARID1A, AKT3, BIRC3, AXL, BAK1, ADH1C, ARAF, BAP1, ATM, AKT1, AURKA, BCL2L11, BRCA2, BAX, ATF1, AXIN2, BRCA1, BLM, ASXL1, ALDH2, ABCC2, ASCL4, BMPR1A, B2M, ARID1B, ATR, ABCB4, ALK, BRAF, ADH1A, BRD4, BARD1, ATRX
Column: DataSheet_2.docx-0-ABCB1
Caption: instructions. A complete list of the genes included in the NGS panel is in **Supplementary Table 1**  Click here for additional data file

Genes (43): CUL3, CDKN2C, CEP57, CYLD, CTCF, CTNNB1, CDC73, CDH1, CCNE1, CCND1, CDK12, CTLA4, CDA, CHD4, CD74, CYP2A6, CYP2A7, CDK6, CYP19A1, CDK8, BTK, CDKN1B, CBLB, CEBPA, CDK10, CBL, CREBBP, CUX1, CRKL, CDKN2A, CDKN2B, CHEK1, CDKN1C, CXCR4, CHEK2, CDK4, CSF1R, CYP2A13, BUB1B, CASP8, BTG2, CD274, CDKN1A
Column: DataSheet_2.docx-0-BRIP1
Caption: instructions. A complete list of the genes included in the NGS panel is in **Supplementary Table 1**  Click here for additional data file

Genes (46): FANCD2, ERBB4, DAXX, ETV6, EPCAM, ETV4, FAT1, ERCC5, EXT2, EML4, FANCM, EPHB2, DHFR, EP300, ERCC3, EPHA5, ERCC1, ERBB2, ERBB3, DICER1, FANCC, DUSP2, DDR2, ERCC2, DPYD, EPHA3, ERCC4, EPAS1, EXT1, FANCE, EWSR1, EZH2, FANCG, FANCI, FANCL, DLL3, FANCA, EGFR, DNMT3A, DENND1A, EPHA2, CYP3A5, ERBIN, ETV1, FANCF, ESR1
Column: DataSheet_2.docx-0-CYP2D6
Caption: instructions. A complete list of the genes included in the NGS panel is in **Supplementary Table 1**  Click here for additional data file

Genes (47): FLT1, IDH2, GNAQ, IKZF1, GNA11, GATA2, HNF1A, IGF1R, GSTM1, GATA1, HLA-A, FGFR2, GSTT1, IFNG, FLT4, FGFR4, FRG1, IGF2, GSTM5, GSTM4, FOXA1, FH, GATA3, FLCN, HDAC9, HRAS, IFNGR1, FLT3, FGFR3, FOXP1, GRIN2A, HDAC2, HNF1B, GATA4, HGF, IKBKE, HSD3B1, IL7R, INPP4B, GRM3, GNAS, GRM8, IDH1, GSTP1, FGFR1, FGF19, GATA6
Column: DataSheet_2.docx-0-FBXW7
Caption: instructions. A complete list of the genes included in the NGS panel is in **Supplementary Table 1**  Click here for additional data file

Genes (47): MAP3K4, MCL1, MAP2K1, KITLG, MET, MLH3, JARID2, KEAP1, MDM2, KIT, KMT2C, MAP4K3, KDM6A, LZTR1, KIF5B, MLLT1, MEF2B, MLH1, KDM5A, MITF, KLLN, MAP3K1, KMT2B, MEN1, MAP2K2, KMT2D, KRAS, LYN, KDR, MGMT, MDM4, MECOM, LRP1B, KIF1B, LHCGR, MPL, AFDN, JAK2, MED12, MAP2K4, JAK3, JAK1, KMT2A, JUN, MAX, LMO1, MLLT3
Column: DataSheet_2.docx-0-IRF2
Caption: instructions. A complete list of the genes included in the NGS panel is in **Supplementary Table 1**  Click here for additional data file

Genes (47): PGR, MSH6, MTHFR, NOTCH3, PALLD, NPM1, NFKBIA, PDGFRA, NF1, PDCD1LG2, PDGFRB, MYH9, PDE11A, NBN, PIK3C3, NAT1, PARP1, NRG1, NOTCH1, MSH2, PDK1, NRAS, NCOR1, NKX2-4, PDCD1, NTRK2, NF2, PRKN, NFE2L2, MYCL, MYD88, NTRK1, PALB2, MYC, PAX5, NOTCH2, PBRM1, MYCN, PHOX2B, MUTYH, NTRK3, MTOR, NSD1, NKX2-1, PARP2, NQO1, PAK3
Column: DataSheet_2.docx-0-MRE11A
Caption: instructions. A complete list of the genes included in the NGS panel is in **Supplementary Table 1**  Click here for additional data file

Genes (47): PRDM1, QKI, PPARD, PIK3R1, PLK1, RARG, PMS2, POLD3, PRSS1, POT1, RAF1, PTEN, RHOA, PRF1, PTPRD, POLD1, PPP2R1A, PKHD1, RAC1, RAD50, RELN, PRKACG, POLH, PTPN11, PRKDC, RAD51C, RAD51, POLE, PTPN13, PRKAR1A, RET, RASGEF1A, PMS1, PLAG1, PTK2, PTCH1, PRKACA, RAC3, RAD51D, RARA, PRKCI, PRSS3, RECQL4, RAD54L, PIK3R2, RAD51B, RB1
Column: DataSheet_2.docx-0-PIK3CA
Caption: instructions. A complete list of the genes included in the NGS panel is in **Supplementary Table 1**  Click here for additional data file

Genes (46): SMAD7, TAP2, SBDS, SETD2, RNF43, SMARCA4, SOS1, ROS1, SEPTIN9, SF3B1, SGK1, SDHD, SMO, SRC, SRY, RPTOR, RRM1, SDC4, SLC34A2, SOX21, SPRY4, SOX1, RUNX1, TAP1, STAT3, TEK, SMAD4, SUFU, SDHB, SMAD3, SLC7A8, SPOP, TEKT4, STMN1, SOX14, RUNX1T1, STK11, SDHC, STT3A, SETBP1, SOX2, SMAD2, SLC3A2, SDHA, SMARCB1, STAG2
Column: DataSheet_2.docx-0-RICTOR
Caption: instructions. A complete list of the genes included in the NGS panel is in **Supplementary Table 1**  Click here for additional data file

Genes (40): YAP1, TNFRSF19, XPA, TMEM127, TET2, CCN6, TOP2A, TYMS, TSHR, TNFAIP3, TOP1, TUBB4B, TMPRSS2, VHL, TSC2, TUBB6, U2AF1, WRN, TPMT, TNFSF11, XRCC1, ZNF703, TP63, ZNF2, UGT1A1, WAS, XPC, VEGFA, TTF1, TUBB3, TUBB4A, THADA, TSC1, VAMP2, ZNF217, WT1, TNFRSF11A, TNFRSF14, TP53, TGFBR2
Column: DataSheet_2.docx-0-TERT
Caption: instructions. A complete list of the genes included in the NGS panel is in **Supplementary Table 1**  Click here for additional data file

Paper: PMC9446234
